Paper: PMC10342145
Gene lists read by software from the paper's tables and supplementary files (Rummagene). Names were converted to human gene symbols, whatever the organism studied; row order is not kept.

Column: ijms-24-10535.pdf-0-Targeted_Gene
Genes (5): CEP290, CNGA3, RLBP1, RPE65, RPGR
